Gene lists read by software from the paper's tables and supplementary files (Rummagene). Names were converted to human gene symbols, whatever the organism studied; row order is not kept.

Genes (10): ATG7 ACTB BCL2 MAPK1 GAPDH BECN1 ATG14 APAF1 CTSB NFAT5
Column: ijms-26-04574.nxml-Table_1-Target_Gene

Paper: PMC12110870
